Paper: PMC12778141
Gene lists read by software from the paper's tables and supplementary files (Rummagene). Names were converted to human gene symbols, whatever the organism studied; row order is not kept.

Column: medi-105-e45033-s001.xlsx-Table_S3-KDM4E
Genes (378): ABCB1, ABCC1, ABCG2, ABL1, ACHE, ADK, ADORA1, ADORA2A, ADORA2B, ADORA3, ADRA1D, ADRA2B, ADRA2C, ADRB1, ADRB2, AGPAT2, AGTR1, AHR, AKR1A1, AKR1B1, AKR1B10, AKR1C1, AKR1C2, AKR1C3, AKR1C4, AKT1, AKT2, ALB, ALDH2, ALK, ALOX12, ALOX15, ALOX5, ALOX5AP, AMPD3, AMY1A, AOC3, APEX1, APP, AR, ARG1, ATIC, ATR, AURKA, AURKB, AVPR1A, AVPR2, AXL, BACE1, BCAT2, BCHE, BCL2L1, BRAF, BRD4, CA1, CA12, CA13, CA14, CA2, CA3, CA4, CA5A, CA5B, CA6, CA7, CA9, CALM1, CAMK2B, CASP1, CASP2, CASP3, CASP6, CASP7, CASP8, CBFB, CBR1, CCR3, CD38, CDC25B, CDC42, CDC7, CDK1, CDK2, CDK4, CDK6, CDK8, CDK9, CES1, CES2, CFD, CFTR, CHEK1, CHEK2, CHIA, CHRM1, CHRM4, CHRM5, CLK1, CLK4, CNOT7, CNR2, CSF1R, CSNK1D, CSNK2A1, CTSB, CTSD, CTSL, CXCR1, CYP11B1, CYP11B2, CYP17A1, CYP19A1, CYP1A1, CYP1A2, CYP1B1, CYP2D6, DAPK1, DCK, DHFR, DHODH, DNASE1L3, DPP4, DRD3, DRD4, DYRK1A, DYRK2, EGFR, EGLN1, EGLN3, EIF4A1, ENPP1, EP300, EPHA2, EPHB4, EPHX2, ERBB2, ERCC5, ESR1, ESR2, ESRRA, EZR, F2, F3, FAAH, FEN1, FLT1, FLT3, FLT4, FOLH1, FPR2, FYN, GART, GCGR, GCK, GLO1, GPR35, GRIA1, GRIK1, GRIK2, GRIN2B, GRK2, GRK3, GRK5, GRK6, GRM1, GRM4, GRM5, GSK3A, GSK3B, HCAR2, HCRTR2, HPD, HPGD, HSD11B1, HSD17B1, HSD17B2, HSD17B3, HSP90AA1, HSP90AB1, HSP90B1, HTR2B, HTR3A, ICAM1, IDH1, IGF1R, IGFBP3, IKBKB, IL2, IMPDH2, INSR, IRAK4, ITK, JAK2, JAK3, KCNMA1, KDM3A, KDM4C, KDM5B, KDR, KIT, LCK, LDHA, LDHB, LGALS4, LGALS8, LIG1, LIMK1, LRRK2, LYN, MAOA, MAOB, MAP2K1, MAP3K8, MAP4K4, MAPK1, MAPK10, MAPK14, MAPK3, MAPK8, MAPKAPK2, MAPT, MARK1, MCHR1, MCL1, MDM2, MET, MGMT, MKNK1, MME, MMP1, MMP12, MMP13, MMP2, MMP3, MMP7, MMP8, MMP9, MPG, MPI, MPO, MST1R, MTNR1A, MTNR1B, MTOR, MYLK, NAAA, NAE1, NAMPT, NEK2, NEK6, NOS2, NOX4, NPY5R, NQO1, NQO2, NR3C2, NTRK1, NTRK2, NUAK1, ODC1, OPRD1, OPRK1, OPRM1, PARP1, PARP10, PARP2, PDE4A, PDE4B, PDE5A, PDGFRB, PDPK1, PFKFB3, PGK1, PGR, PHLPP2, PIK3CA, PIK3CB, PIK3CD, PIK3CG, PIK3R1, PIM1, PIM2, PKN1, PLA2G10, PLA2G1B, PLA2G2A, PLA2G4A, PLA2G5, PLG, PLK1, PLK2, PLK3, PLK4, PNMT, PNP, PPARG, PPIA, PRF1, PRKACA, PRKCA, PRKDC, PTGER2, PTGES, PTGS1, PTGS2, PTK2, PTK2B, PTPN1, PTPN2, PTPRS, PYGL, PYGM, QPCT, RAC1, RAF1, RARS1, RET, ROCK1, ROCK2, RPS27, RPS6KA2, RPS6KA3, RPS6KB1, RXRA, SCD, SCN9A, SELE, SERPINE1, SHBG, SIGMAR1, SIRT1, SIRT2, SIRT3, SLC10A2, SLC1A3, SLC22A12, SLC28A2, SLC28A3, SLC29A1, SLC5A1, SLC5A2, SLC5A4, SNCA, SRC, SRD5A1, ST6GAL1, STAT3, STS, SYK, TACR2, TAS2R31, TBXAS1, TDP1, TEK, TERT, TGM2, TNKS, TNKS2, TNNI3K, TOP1, TOP2A, TRPC6, TRPM8, TRPV1, TTK, TTR, TUBB1, TUBB3, TYK2, TYMP, TYMS, TYR, VEGFA, WEE1, XBP1, XDH, YARS1, ZAP70

Column: medi-105-e45033-s001.xlsx-Table_S4-Tag
Genes (925): A2ML1, AADAC, AADACL2, ABLIM1, ABLIM3, ACER1, ACKR1, ACKR4, ACOD1, ACOT9, ACSL5, ACTN1, ADA, ADA2, ADAM12, ADAM19, ADAMDEC1, ADAMTS1, ADAMTS5, ADAP2, ADGRD1, ADGRE2, ADGRE5, ADGRL4, ADH7, ADIRF, AEBP1, AGPAT4, AGR2, AHNAK, AIF1, AIF1L, AIM2, AKAP9, AKR1B10, ALDH3A1, ALDH3A2, ALOX12, ALOX12B, ALOX15B, ALOX5AP, ANGPTL2, ANKRD33B, ANKRD35, ANKRD37, AOAH, APLNR, APOL1, APOL3, APOL6, APOLD1, AQP9, ARHGAP25, ARHGAP9, ARHGDIB, ARHGEF26, ARHGEF28, ARHGEF6, ARPC1B, ASPHD2, ATP6V1C2, BARX2, BATF, BATF2, BATF3, BBOX1, BCL2A1, BCL6, BEAN1, BEX4, BID, BIN2, BIRC3, BLVRB, BST2, BTG1, BTK, BTN3A1, BTN3A2, BTN3A3, C12orf75, C16orf54, C1QA, C1QB, C1QC, C1R, C1S, C1orf162, C1orf226, C1orf54, C2CD4A, C3, C3AR1, C3orf80, C5AR1, C7orf57, C8orf48, C9orf152, CA3, CAB39L, CALB2, CALHM6, CAMK4, CASP1, CASP7, CASTOR1, CAVIN3, CCDC9B, CCL18, CCL19, CCL2, CCL20, CCL21, CCL4, CCL5, CCL7, CCL8, CCN1, CCN2, CCN4, CCR1, CCR5, CCR7, CCRL2, CD14, CD163, CD177, CD1D, CD2, CD200, CD207, CD247, CD248, CD274, CD300LF, CD36, CD38, CD3D, CD3G, CD40, CD48, CD52, CD53, CD69, CD72, CD74, CD80, CD83, CD86, CD8A, CD93, CDC25B, CDC42SE2, CDH16, CDH3, CEACAM7, CEBPB, CEBPD, CEMIP, CEMIP2, CEP19, CES2, CFB, CFI, CGAS, CHI3L1, CHI3L2, CHL1, CHMP4C, CHN1, CHST11, CHSY1, CIART, CILP, CITED2, CLDN17, CLEC10A, CLEC2B, CLEC4A, CLEC4C, CLEC7A, CLIC2, CLIC3, CLU, CMPK2, COL15A1, COL1A2, COL3A1, COL4A1, COL4A2, COL5A2, COL6A3, COMP, CORO1A, COTL1, COX7A1, COXFA4L2, CPNE3, CPVL, CRABP2, CRCT1, CRISP2, CRISP3, CRTAM, CRYAB, CSF1R, CSF2RA, CSF2RB, CSF3, CSF3R, CSGALNACT2, CST7, CTHRC1, CTSC, CTSH, CTSK, CTSL, CTSS, CTSV, CTTNBP2, CWH43, CXADR, CXCL1, CXCL10, CXCL11, CXCL13, CXCL16, CXCL3, CXCL6, CXCL8, CXCL9, CXCR4, CYBC1, CYFIP2, CYP1B1, CYP24A1, CYP27B1, CYP2J2, CYP3A5, CYP4F22, CYP4F3, CYRIA, CYTIP, DAPL1, DCT, DDHD1, DDX60, DDX60L, DEFB1, DENND2B, DHRS11, DKK4, DLG1, DMXL2, DOC2B, DOCK11, DPYSL2, DPYSL3, DRAM1, DSC1, DSG1, DTX3L, DUOX2, DUOXA2, DUSP2, DUSP6, ECM1, EDN2, EDNRA, EGR3, ELL2, ELMO1, ELOVL4, EMP1, EMP3, ENDOU, ENPP2, ENTPD1, EOMES, EPCAM, EPPK1, EPS8L2, EPSTI1, ERAP2, ERP27, ESPL1, ETNK2, ETS1, ETV7, EVA1C, EVI2A, EVI2B, EVL, EXPH5, FAM107B, FAM20A, FAM222A, FAM3D, FAM78A, FAP, FBN1, FBXO32, FBXO6, FCER1G, FCGR2A, FCGR2B, FCGR3B, FCMR, FCN1, FERMT3, FFAR2, FGL2, FGR, FLG, FMNL2, FN1, FNDC3B, FOS, FPR1, FPR3, FSCN1, FXYD5, FYB1, FYN, FZD10, FZD7, G0S2, GALNT15, GALNT5, GALNT6, GBP1, GBP2, GBP3, GBP4, GBP5, GCA, GCH1, GIMAP2, GIMAP4, GIMAP6, GIMAP7, GK, GLDC, GLIPR1, GLIPR2, GLIS3, GLRX, GMFG, GNLY, GNS, GPR137B, GPR15LG, GPR171, GPR18, GPR183, GPR65, GPR68, GPR84, GPRIN3, GREM1, GSDME, GYS2, GZMA, GZMB, GZMH, GZMK, HAPLN3, HAS2, HCK, HCLS1, HCST, HECTD1, HERC5, HHEX, HILPDA, HK3, HLA-A, HLA-B, HLA-C, HLA-DMA, HLA-DMB, HLA-DPA1, HLA-DPB1, HLA-DRA, HLA-E, HLA-F, HLA-G, HMGCS1, HPGD, HRH1, HS3ST6, HSD11B1, HSD11B2, HSD17B2, HSPA2, HSPA6, ICAM1, ICAM2, ICOS, ID3, ID4, IDH3A, IDO1, IDO2, IFI16, IFI27, IFI35, IFI44, IFI44L, IFI6, IFIT1, IFIT2, IFIT3, IFIT5, IFITM1, IFITM2, IFITM3, IFNAR2, IFNG, IFNGR1, IFRD1, IGFBP4, IGFBP7, IGFL1, IGFL2, IGFLR1, IGSF6, IKBIP, IKZF3, IL10RA, IL11, IL12B, IL12RB2, IL13RA2, IL15, IL15RA, IL18, IL18R1, IL18RAP, IL1B, IL21R, IL23A, IL24, IL26, IL27RA, IL2RB, IL32, IL33, IL36A, IL36G, IL4I1, IL4R, IL6, IL7R, INHBA, INSYN1, IPCEF1, IRAG2, IRAK3, IRF1, IRF7, IRF8, IRF9, ISG15, ISG20, ITGA3, ITGA4, ITGA5, ITGAL, ITGB2, ITK, JAML, JCHAIN, KANK4, KBTBD8, KCNJ2, KIF21A, KLF10, KLHL6, KLK5, KLK6, KLK7, KLK8, KLRB1, KLRC3, KMO, KRT14, KRT15, KRT16, KRT24, KRT31, KRT33A, KRT76, KRT78, KRTAP3-2, LAG3, LAMC2, LAMP3, LANCL3, LAP3, LAPTM5, LBH, LCK, LCN2, LCP1, LCP2, LGALS1, LGALS2, LGALS3BP, LGI3, LHFPL2, LILRA3, LILRA4, LILRB1, LILRB2, LIMA1, LIPG, LITAF, LOC100507221, LONRF2, LOX, LOXL1, LPCAT1, LPIN1, LRG1, LRRC32, LST1, LTB4R, LTF, LY6E, LY75, LY86, LY96, LYN, LYPD1, LYPD5, LYZ, MAMDC2, MAN1A1, MAP3K8, MAPT, MARCKSL1, MCAM, MCOLN2, MCTP1, MCUB, ME1, MEOX1, MGLL, MICB, MLANA, MLKL, MME, MMP1, MMP10, MMP12, MMP3, MMP9, MNDA, MPEG1, MRC1, MRGPRX3, MS4A1, MS4A14, MS4A4A, MS4A6A, MS4A7, MSN, MSRB1, MT1M, MTHFD2, MUC1, MUC4, MVP, MX1, MX2, MXI1, MYO1B, MYO1F, MYO1G, NAIP, NCF2, NCF4, NCKAP1L, NCOR2, NDRG4, NFE2L3, NFIL3, NFKBIE, NICOL1, NID2, NIPAL4, NKG7, NLRC3, NLRC5, NMI, NMU, NNMT, NPPC, NPR3, NQO1, NT5C3A, NUCB2, OAS1, OAS2, OAS3, OASL, OCA2, OGN, OLFML2A, OLFML2B, P2RY13, P2RY14, P2RY6, P2RY8, PADI1, PAIP2B, PANK1, PANX1, PAPPA, PAPSS2, PAQR5, PAQR8, PARP12, PARP14, PARP9, PAX6, PCDH17, PCP4L1, PCSK1, PDPN, PDZK1IP1, PDZRN4, PECAM1, PER3, PHC1, PHGDH, PI15, PI3, PIK3AP1, PIK3CG, PIR, PKIB, PLA1A, PLA2G2A, PLA2G7, PLAAT1, PLAAT4, PLAC8, PLAT, PLAU, PLAUR, PLD1, PLEK, PLEKHA5, PLEKHO1, PLEKHO2, PLLP, PLS1, PLSCR1, PLTP, PLVAP, PMEPA1, PNLIPRP3, PPP1R16B, PPP1R18, PPP1R1B, PREX1, PRKAA2, PROCR, PROK2, PRR15L, PRSS23, PRSS8, PRXL2C, PSCA, PSMB10, PSMB8, PSMB9, PSME2, PSTPIP1, PSTPIP2, PTGES, PTGR1, PTGS2, PTK6, PTN, PTPN22, PTPRC, PTPRCAP, PTPRO, PTPRZ1, PTX3, PVRIG, PXDN, PYGM, RAB29, RAB31, RAB8B, RAC2, RANBP9, RARRES1, RASEF, RASGEF1B, RASGRP1, RASSF2, RASSF6, RBM20, RCSD1, RDH10, REEP6, RELB, REN, REPS1, RESF1, RFLNB, RGL1, RGS1, RGS18, RGS19, RGS2, RHBDF2, RHOH, RIGI, RIPOR2, RMND5A, RNASE6, RND1, RNF128, RNF166, RNF19B, RNF213, RNF39, ROBO2, RSAD2, RTP4, RUBCNL, RUNX3, S100A7, S100A7A, S100P, SAMD5, SAMD9L, SAMHD1, SAMSN1, SASH3, SCEL, SCNN1B, SCO2, SECTM1, SELE, SELENOM, SELL, SELP, SEMA5A, SERPINA1, SERPINB9, SERPINE1, SERPINF1, SERPING1, SERPINH1, SFRP4, SFTA2, SGK1, SH2B3, SH2D2A, SH3BGRL2, SH3KBP1, SH3RF1, SHISA5, SHROOM3, SIAH3, SIDT1, SIGLEC1, SLA, SLAMF1, SLAMF8, SLC12A7, SLC15A3, SLC16A1, SLC16A4, SLC16A9, SLC20A1, SLC22A15, SLC22A4, SLC25A28, SLC26A9, SLC28A3, SLC2A3, SLC43A2, SLC51A, SLC6A1, SLC6A14, SLC6A4, SLC7A11, SLC7A7, SLFN11, SLFN12, SLFN5, SLITRK5, SMAP2, SMIM3, SNAP25, SNX10, SOAT1, SOCS3, SOD2, SOSTDC1, SP100, SP110, SP140, SPAG1, SPP1, SPRR2G, SRGN, ST6GAL2, ST6GALNAC1, ST8SIA4, STARD5, STAT1, STAT4, STAT5A, STC1, STEAP1, STEAP4, STING1, STK17B, STOM, STRBP, STX11, SULF1, SUN1, SUSD4, SYNPO2L, SYTL2, TAGAP, TAGLN, TAP1, TAP2, TASL, TCIM, TCIRG1, TCL1A, TCP11L2, TDO2, TEAD4, TFAP2B, TFEC, TFPI2, TGFBI, THBS1, THBS2, THEMIS, THEMIS2, THY1, TIFAB, TIMP1, TLR1, TLR2, TLR4, TLR7, TLR8, TM4SF1, TMEM140, TMEM158, TMEM170B, TMEM176A, TMEM176B, TMEM45A, TMEM63C, TMEM71, TNC, TNF, TNFAIP3, TNFAIP6, TNFRSF1B, TNFSF10, TNFSF13B, TNIP3, TNNC2, TNNI2, TOX3, TPK1, TRAF3IP3, TRAT1, TREM1, TRIM21, TRIM22, TRNP1, TRPM1, TSPAN8, TYMP, TYROBP, UBASH3A, UBASH3B, UBE2L6, UCP2, UPK1A, USP18, VAV1, VCAM1, VCAN, VEGFC, VNN2, VPS13C, VSIG10, VSIG4, WARS1, WIF1, WIPF1, WNK4, WNT5A, XAF1, XDH, XG, YOD1, ZAP70, ZBED2, ZBP1, ZC3H12A, ZC3H12D, ZEB2, ZNF273, ZNF365, ZNFX1

Column: medi-105-e45033-s001.xlsx-Table_S6-Common_elements_in_GCXXD_GeneCards_DEGs
Genes (37): AKR1B10, ALOX12, ALOX5AP, CASP1, CASP7, CD38, CDC25B, CES2, CSF1R, CTSL, CYP1B1, FYN, HPGD, HSD11B1, HSD17B2, ICAM1, ITK, LCK, LYN, MAP3K8, MAPT, MME, MMP1, MMP12, MMP3, MMP9, NQO1, PIK3CG, PLA2G2A, PTGES, PTGS2, PYGM, SELE, SERPINE1, TYMP, XDH, ZAP70

Column: medi-105-e45033-s001.xlsx-Table_S7-Name
Genes (35): AKR1B10, ALOX12, ALOX5AP, CASP1, CASP7, CD38, CDC25B, CSF1R, CTSL, CYP1B1, FYN, HPGD, HSD11B1, HSD17B2, ICAM1, ITK, LCK, LYN, MAP3K8, MAPT, MME, MMP1, MMP12, MMP3, MMP9, NQO1, PIK3CG, PLA2G2A, PTGES, PTGS2, SELE, SERPINE1, TYMP, XDH, ZAP70
